Paper: PMC5730343
Source: Rummagene, which extracts columns of genes from supplementary tables. Genes are given as human symbols even where the study used another organism, and not in the table's order.

Column: v1.xml-Table_1-Gene_names
Genes (25): NRXN1, FUT9, ITPR3, ALDOC, NRXN2, KIF1B, CTNND2, OSMR, GABARAPL2, AKTIP, IQGAP1, ITGB3, SVIL, THRA, WASF3, OMG, WWTR1, FTO, CLASP2, PEA15, TSPYL4, TNFRSF10B, SHC1, FXYD6, BCAT1

Column: v1.xml-Table_1-Gene_names_1
Genes (29): APBA2, ADD1, DESI1, CLIP3, CLCN6, PMAIP1, PLCB1, SPATA2, SLC20A1, KIF5C, ABHD10, NCOA1, NCAN, VMP1, GORASP1, TCEAL2, SERPINE1, MMP14, NUDT3, NDRG2, SUSD4, ACO2, TTYH1, PRKACB, RAB27A, ADGRB3, NRXN2, PSME3IP1, NTM

Column: v1.xml-Table_1-Gene_names_2
Genes (29): KDELR3, RUFY3, PTBP2, ATP9A, ALDH5A1, BEX4, RAB27A, HEXB, ADAM22, WEE1, FDFT1, PIK3R1, CAMTA1, SLC22A17, TNFRSF12A, MAPT, SC5D, RTN3, QTMAN, SCN3A, NDUFS1, ABAT, LAMC1, APBA2, SLC9A6, CTIF, TJP2, SDC1, ADGRE5

Column: v1.xml-Table_1-Gene_names_3
Genes (28): GDF15, BLCAP, PFN2, KIF21B, ADD3, MR1, ERBB4, FDFT1, COL6A1, ITGA4, RTL8C, PFKM, GRIA2, DZIP3, MAPT, NCALD, HIP1R, NAP1L3, NOL12, TPM4, NRP2, ANKRD46, PAAF1, CYP46A1, SEC24A, BHLHE40, PKIA, TRAPPC2L

Column: v1.xml-Table_1-Gene_names_4
Genes (27): ICAM1, ZNF189, ABAT, CHSY1, MYO18A, COL6A1, NRP1, CAMK2G, LAMA4, TUBB4A, KCNQ2, GNAZ, CPD, RBMS1, KIF5C, ATP8A1, TMEM35B, GMFB, PIK3R1, THTPA, OGFOD3, WASF1, ACACA, MAP1A, MARCKSL1, ASRGL1, CA12

Column: v1.xml-Table_1-Gene_names_5
Genes (27): NRXN1, ABHD6, SLC2A3, LAMB1, PPP2R2B, BEX1, DOP1A, KCNB1, RAB6B, CEP68, SLC6A1, ICAM1, NCOA1, PHLPP1, EDEM1, BCR, B3GAT1, LOX, APC, ARHGEF4, EIPR1, UGGT1, NGRN, LIMCH1, RUNX1, NFE2L3, HMGCS1
